Paper: PMC4964928
Source: Rummagene, which extracts columns of genes from supplementary tables. Genes are given as human symbols even where the study used another organism, and not in the table's order.

Column: emss-68312.nxml--Gene_name
Caption: by MaxQuant software. Inspection of the gel (Fig. 2e), confirmed by data presented in **Table 1**  List of the top hits of interactors identified by label-free quantitative mass spectrometry.Gene name, description and total peptide count (TPC) is reported for each protein. *The same total peptide count was reported for the control (GST alone), see also Supplementary Table 1CLTCSEC16AAP2B1AP2A2AP2A1AP1G1AP2M1CLINT1PIK3C2APICALMEPS15REPSCOPB2DDB1EPRSVPRBPDCTN1GTPBP4ARHGEF12YTHDC2DCTN2DOCK7
Genes (21): AP2M1, AP2A1, ARHGEF12, CLTC, AP2A2, DCTN2, SEC16A, DDB1, GTPBP4, YTHDC2, PIK3C2A, DCTN1, EPS15, EPRS1, AP1G1, DOCK7, AP2B1, PICALM, DCAF1, CLINT1, COPB2
